Gene lists read by software from the paper's tables and supplementary files (Rummagene). Names were converted to human gene symbols, whatever the organism studied; row order is not kept.

Genes (39): CUX1, SEMA5A, TANC2, STXBP5, INTS6, BTAF1, TBR1, SHANK2, NAV2, PHIP, GALNT8, EP400, TBC1D31, ITGB3, PHRF1, CELF4, RERE, PACS1, NF1, SHANK1, TSHZ3, SHANK3, DPYSL2, SPARCL1, ROBO2, ZC3H4, SPEN, ARID1B, AGAP2, SRCAP, MYT1L, ZNF462, ACTB, BRAF, LAMB1, PER2, KMT2A, ATRX, TRIP12
Column: iyac094_supplementary_table_2.txt--Unnamed_1
Caption: Fmr1 RNAi on the translation of Drosophila orthologs of ASD-relevant genes is available in **Supplementary Table 2**  Click here for additional data file

Genes (62): NFIX, ARID1B, NOVA2, ARID2, WDFY3, ATP2B2, KMT2C, SON, NCOR1, RERE, MAP1A, SHANK3, CREBBP, GRIK5, KDM3B, TRRAP, SETD1B, SYN1, ASH1L, HIVEP3, ILF2, KIF5C, SHANK1, MECP2, CAMK2A, CACNA1A, SPEN, TANC2, PRR12, ZMIZ1, ZC3H4, AHDC1, SHANK2, NSD1, HECTD4, AGO2, IQSEC2, CIC, VAMP2, SYNE1, TCF20, CTNND2, SCAF4, HUWE1, MED13L, EP400, LRP1, CNOT3, FOXG1, CHD3, INTS1, KMT2A, AUTS2, SRCAP, SATB1, SLC12A5, PHF3, YWHAG, AKAP9, CHD8, MYT1L, RIMS1
Column: iyac094.nxml--SFARI_autism_gene
Caption: cortex and that score as SFARI Class I, Class II, or syndromic ASD-relevant genes (**Table 1**)  SFARI Class I and Class II ASD-relevant genes are translationally reduced in the Fmr1 KO mouse cortexPRR12KMT2AHIVEP3SHANK1SETD1BKMT2CSPENMED13LTCF20SCAF4AHDC1SRCAPCICKDM3BCNOT3MAP1ASHANK2RIMS1AUTS2RERESYN1HECTD4LRP1CAMK2ACREBBPNOVA2CHD8SHANK3ARID2ASH1LIQSEC2ZC3H4SONGRIK5CACNA1AKIF5CHUWE1ZMIZ1AKAP9NCOR1ARID1BAGO2MYT1LFOXG1MECP2WDFY3VAMP2NSD1CHD3EP400INTS1PHF3YWHAGSLC12A5CTNND2SATB1TRRAPNFIXSYNE1TANC2ATP2B2ILF2

Paper: PMC9339308
